Source: Rummagene, which extracts columns of genes from supplementary tables. Genes are given as human symbols even where the study used another organism, and not in the table's order.

Genes (7): IRAK1, LBP, NOD1, NOD2, RIPK2, TLR4, TRAF6
Column: ijms-19-01980.nxml--Item
Caption: a previous report [65]. Primer pairs used in the present study are shown in **Table 8**  Primer sequences used for real-time PCRTLR4LBPMyD88IRAK1TRAF6RP105SOCS1TollipSIGIRRNOD1NOD2RIPK2NF-κBERBB2IPcentaurin β1GAPDH

Paper: PMC6073676
